Paper: PMC10952071
Gene lists read by software from the paper's tables and supplementary files (Rummagene). Names were converted to human gene symbols, whatever the organism studied; row order is not kept.

Column: SC-015-D3SC06728A-s001.pdf-8-Unnamed_0
Genes (6): C3, C4A, C5, C6, C7, DIO3
